Paper: PMC11561270
Source: Rummagene, which extracts columns of genes from supplementary tables. Genes are given as human symbols even where the study used another organism, and not in the table's order.

Column: 41598_2024_79692_MOESM1_ESM.docx-2-Gene_name
Genes (143): A2M, ABCA10, ACTBL2, AEBP1, AGTPBP1, AHNAK, ALB, ANPEP, ANXA1, ANXA4, ANXA5, ARF1, ARL8B, ATP10B, ATP1A1, ATP5F1A, ATP5F1B, BASP1, BDNF, BGN, CALM3, CD44, CD9, CFL1, CLIC1, COL12A1, COL16A1, COL18A1, COL1A1, COL1A2, COL4A2, COL6A1, COL6A3, CSPG4, CTAGE15, CTNNB1, DCD, DCN, DDOST, DNAH10, DNAH8, EFR3A, ENO1, EVA1B, FARP1, FBLN5, FGD6, FLNA, FN1, GAPDH, GMIP, GNB1, GNG2, GPR85, H1-0, H1-2, H1-3, H1-4, H1-5, H2AC20, H2AC21, H2BC21, H4C1, HADHB, HLA-A, HLA-C, HNRNPC, HNRNPK, HSP90AB1, HSP90B1, HSPA5, HSPD1, ICAM1, ITGA4, ITGB1, KRT1, KRT10, KRT13, LAMA4, LAMA5, LDHA, LGALS1, MARCKS, MMP2, MSN, MVP, MYADM, MYH10, MYO1C, MYOC, MYOF, NAT14, NID1, NID2, NLRC4, NPM1, NT5E, OLFML2A, PCOLCE, PDCD6IP, PDIA4, PENK, PHPT1, PIKFYVE, PLD3, PLOD1, POSTN, PPIA, PPIB, PRDX2, PRSS23, PTGFRN, PTK7, PTPN21, RAB14, RAB1A, RAB23, RAB7A, RAP1A, RPL4, RPL9, RPS27A, RTN4, S100A11, SDC1, SDC4, SDCBP, SLC3A2, SPATA31C1, SRPX, STOM, TGFBI, TIMP1, TIMP2, TUBA1A, TUBA1C, TUBB2A, VAT1, VDAC1, VPS28, XRCC5, YWHAB, YWHAE
